Paper: PMC8793997
Source: Rummagene, which extracts columns of genes from supplementary tables. Genes are given as human symbols even where the study used another organism, and not in the table's order.

Column: HEP4-6-297-s003.docx-1-Supplementary_Table_2_Replication_of_Published_Case-Control_GWAS_for_NAFLD_1
Caption: , 16 , 17 , 20  Known loci are shown in Supporting Tables **S1 and S2**  Supplementary Material  Click here for additional data file
Genes (5): GCKR HSD17B13 MTARC1 PNPLA3 TM6SF2

Column: HEP4-6-297.nxml--Hypothesized_Functional_Gene; HEP4-6-297.nxml--Unnamed_11
Caption: NAFLD or related traits such as hepatic steatosis, including the recently identified APOE variant (rs4**2**)  Association of Identified Loci with NAFLD in the Replication CohortMARC1GCKRTRIB1TM6SF2APOEPNPLA3
Genes (6): APOE GCKR MTARC1 PNPLA3 TM6SF2 TRIB1
